Paper: PMC3866586
Source: Rummagene, which extracts columns of genes from supplementary tables. Genes are given as human symbols even where the study used another organism, and not in the table's order.

Column: fphar-04-00159.nxml--Unnamed_1
Caption: with diffuse cutaneous disease and the presence of anti-topoisomerase I antibodies (Steen et al., **1**)  Genetic polymorphisms proposed to be associated with SSc-ILDGenesMMP12CTGFHGFIRAK1NLRP1IRF5STAT4
Genes (7): CCN2 HGF IRAK1 IRF5 MMP12 NLRP1 STAT4
